Paper: PMC7352446
Source: Rummagene, which extracts columns of genes from supplementary tables. Genes are given as human symbols even where the study used another organism, and not in the table's order.

Column: cancers-12-01574.nxml--Gene_Symbol
Caption: many of these genes was also predicted to be synergistic with midostaurin (Figure 1e; **Table 1**)  XPO1 cargo proteins. XPO1 binding proteins were mined from literature and using NESdb. All cargo proteins that demonstrated statistical significance (p < 0.01 and FDR < 0.25) are listed with their log-fold-change (LFC), p-value, and false discovery rate (FDR)KPNB1BIRC5MEN1COPS5NUP88WEE1PCNARanGAP1HDAC3HSPA8CDC7NUP214AK6FANCAPCYT1ATOP2ARANNPM1GNL3LBECN1STRADAMCM3IPMKDDX6TGM2DIAPH3
Genes (25): AK6 BECN1 BIRC5 CDC7 COPS5 DDX6 DIAPH3 FANCA GNL3L HDAC3 HSPA8 IPMK KPNB1 MCM3 MEN1 NPM1 NUP214 NUP88 PCNA PCYT1A RAN STRADA TGM2 TOP2A WEE1
